Source: Rummagene, which extracts columns of genes from supplementary tables. Genes are given as human symbols even where the study used another organism, and not in the table's order.

Genes (25): ALKBH2, APTX, CHEK1, FANCI, MAD2L1, MBD4, MCM7, MSH5, PARP1, POLD2, POLR2I, RAD18, RAD21, RAD51AP1, RAD54B, RECQL, RFC1, RFC3, RFC5, RIF1, SSBP1, TDG, TDP1, UPF1, XRCC5
Column: MOL2-18-2314.nxml-Table_1-Gene_symbol

Genes (26): ALKBH2, APTX, CHEK1, FANCI, GAPDH, MAD2L1, MBD4, MCM7, MSH5, PARP1, POLD2, POLR2I, RAD18, RAD21, RAD51AP1, RAD54B, RECQL, RFC1, RFC3, RFC5, RIF1, SSBP1, TDG, TDP1, UPF1, XRCC5
Column: MOL2-18-2314-s003.docx-0-genes

Genes (38): ALKBH2, APTX, CCNH, CHEK1, FANCI, FANCM, GTF2H1, MAD2L1, MBD4, MCM7, MLH1, MSH5, MSH6, NAE1, PARP1, POLA1, POLD2, POLR2F, POLR2I, RAD18, RAD21, RAD51AP1, RAD51C, RAD54B, RECQL, RFC1, RFC3, RFC4, RFC5, RIF1, RRM1, SSBP1, TDG, TDP1, UPF1, WDR33, XRCC5, XRCC6
Column: MOL2-18-2314-s003.docx-1-Symbol; MOL2-18-2314-s003.docx-1-DHT-Gene

Paper: PMC11467790
